Paper: PMC11671668
Gene lists read by software from the paper's tables and supplementary files (Rummagene). Names were converted to human gene symbols, whatever the organism studied; row order is not kept.

Column: 18_2024_Article_5545.nxml-Table_1-Gene_Name
Genes (39): ARIH1, JADE3, KMT2C, LNX1, LRSAM1, MARCHF10, MARCHF6, MDM4, MKRN1, MYLIP, NOAZFP, PCGF3, PHF10, PHF13, PHF23, PJA2, RAD18, RFFL, RFPL2, RNF103, RNF148, RNF149, RNF150, RNF217, RNF25, RNF4, SH3RF2, TRIM13, TRIM2, TRIM22, TRIM45, TRIM46, TRIM47, TRIM49, TRIM61, TRIM72, TRIML1, VPS41, ZNRF1
